Source: Rummagene, which extracts columns of genes from supplementary tables. Genes are given as human symbols even where the study used another organism, and not in the table's order.

Genes (6): C2, C4A, C5, C6, C7, POLR3H
Column: 1471-2334-6-98.nxml--Patient
Caption: cultural procedure, real time resulted as being a little more sensitive (1 saliva and **2**)  Real Time PCR results (title and genotype) in comparison with cultural and conventional PCR methods using saliva and subgingival plaque from 10 Sardinian subjects out of 81, positive for A. actinomycetemcomitansC1C2C4C5C6C7C8C25C75C80

Paper: PMC1539009
